Paper: PMC7026677
Source: Rummagene, which extracts columns of genes from supplementary tables. Genes are given as human symbols even where the study used another organism, and not in the table's order.

Column: Table_1.XLS-SupplementaryTable1-SearchTerm
Caption: a list of molecules, together with the effect that is produced in the target. **Supplementary Tables 1**  Comprehensive lists of drugs and their targets for commonly overexpressed breast cancer genes  Click here for additional data file
Genes (7): RRM2, IL4I1, EZH2, PYCR1, HSD17B6, SDS, ALDH18A1

Column: Table_2.XLS-SupplementaryTable2-SearchTerm
Caption: molecules, together with the effect that is produced in the target. Supplementary Tables 1, **2**  Comprehensive lists of drugs and their targets for commonly underexpressed breast cancer genes  Click here for additional data file
Genes (42): COX7A1, GSTM2, ALDH1A2, CYP11A1, ALDH1A1, ALDH2, CPS1, BST1, ACADS, ACO1, TPO, CA4, NPR2, GPX2, SOAT2, AOX1, PTGIS, PIK3C2G, CH25H, ADH1C, ACSS2, MAOB, ACACB, AMY2B, CYP26B1, MGLL, PDE1C, ABO, INPP1, CAT, UST, ALDH1A3, PDE1B, ADCY5, NPR1, AKR1C3, PDE2A, AASS, PDE8B, PLA2G5, PDE7B, LCAT
